Paper: PMC10720118
Gene lists read by software from the paper's tables and supplementary files (Rummagene). Names were converted to human gene symbols, whatever the organism studied; row order is not kept.

Column: 12974_2023_Article_2973.nxml--CSF_markers
Caption: (p < 0.05; p < 0.05) that all remained stable over time, see Table **3**  Longitudinal mixed linear models of CSF immune marker change by A/T/N group with stable A-/T-N-overtime as the reference groupsTREM2YKL-40ClusterinfractalkineMCP-1IL-6IL-10IL-18IFN-γ
Genes (6): CCL2, CHI3L1, CX3CL1, IL10, IL18, IL6
